Gene lists read by software from the paper's tables and supplementary files (Rummagene). Names were converted to human gene symbols, whatever the organism studied; row order is not kept.

Genes (8): ALDH1L1, AQP4, CD44, CSPG4, GFAP, SLC1A2, SLC1A3, TJP1
Column: v1.xml-Table_1-Unnamed_0

Paper: PMC11634017
